Gene lists read by software from the paper's tables and supplementary files (Rummagene). Names were converted to human gene symbols, whatever the organism studied; row order is not kept.

Genes (33): AGER, AKT2, CCL2, CCL5, CNTF, CRP, CX3CR1, CXCL12, CXCL8, EP300, FGFR2, GABRA4, GABRA6, GRIN1, GRIN2B, GRIN2C, GRIN3A, HLA-A, HLA-DQB1, HLA-DRB1, HMOX1, IL12A, IL6R, MAPK8, PIK3R2, PLA2G5, PLA2G6, PPP3R1, PPP3R2, PRKCG, PSEN1, RELA, TGFBR2
Column: iovs-59-15-03_s03.xlsx-Table_S4-Unnamed_4
Caption: S5, endothelial nitric oxide synthase (eNOS) signaling (Supplementary Table S6), and neurotrophin/TRK receptor signaling (**Supplementary Table S7**)  Click here for additional data file

Genes (10): DLG4, GRIN1, GRIN2B, GRIN2C, GRIN3A, NOS1, PPP3R1, PPP3R2, PRKCD, PRKCG
Column: iovs-59-15-03_s03.xlsx-Table_S5-Unnamed_4
Caption: S5, endothelial nitric oxide synthase (eNOS) signaling (Supplementary Table S6), and neurotrophin/TRK receptor signaling (**Supplementary Table S7**)  Click here for additional data file

Genes (14): AKT2, AQP1, AQP5, CHRM1, CHRNA2, CHRNA4, CHRNB2, CHRNB4, FGFR2, MIP, PDPK1, PIK3R2, PRKCD, PRKCG
Column: iovs-59-15-03_s03.xlsx-Table_S6-Unnamed_4
Caption: S5, endothelial nitric oxide synthase (eNOS) signaling (Supplementary Table S6), and neurotrophin/TRK receptor signaling (**Supplementary Table S7**)  Click here for additional data file

Genes (9): EP300, FGFR2, MAP2K7, MAPK8, NGFR, NRAS, NTRK2, PDPK1, PIK3R2
Column: iovs-59-15-03_s03.xlsx-Table_S7-Unnamed_4
Caption: S5, endothelial nitric oxide synthase (eNOS) signaling (Supplementary Table S6), and neurotrophin/TRK receptor signaling (**Supplementary Table S7**)  Click here for additional data file

Paper: PMC6329203
